Paper: PMC11469956
Gene lists read by software from the paper's tables and supplementary files (Rummagene). Names were converted to human gene symbols, whatever the organism studied; row order is not kept.

Column: 41556_2024_1488_MOESM3_ESM.xlsx-Supplementary_Table_1-Unnamed_3
Genes (32): AQP10 AQP9 ATP2C1 ATP2C2 CDC20B CKAP5 CNOT1 LSM8 NEK10 NEK9 NOM1 NUP133 NUP98 PANK1 PANK3 PANK4 PFKL PSMD7 SEC22A SEC22C SF3B2 SLC25A12 SLC25A13 STK40 TICAM2 TMED1 TMED3 TMED5 TMED6 TMED7 TRIB1 TRIB2

Column: 41556_2024_1488_MOESM3_ESM.xlsx-Supplementary_Table_4-Unnamed_3
Genes (28): NUP107 NUP133 NUP188 NUP205 NUP54 NUP85 NUP98 PSMA4 PSMA7 PSMA8 PSMB1 PSMB11 PSMB3 PSMB5 PSMB6 PSMB8 PSMB9 PSMC2 PSMC4 PSMC5 PSMC6 PSMD11 PSMD14 PSMD2 PSMD6 PSMD7 PSMD8 PSMD9
